Paper: PMC11312529
Source: Rummagene, which extracts columns of genes from supplementary tables. Genes are given as human symbols even where the study used another organism, and not in the table's order.

Column: media-1.xlsx-TableS1_CytokineStatsDunnPostH-cytokine; media-1.xlsx-TableS1_CytokineStatsKruskalWa-cytokine
Genes (9): IL6 IL9 IL10 IL22 IL13 IL4 IL5 CSF2 IL2

Column: media-2.xlsx-TableS2_KeratinocyteGeneExprCy-gene; media-2.xlsx-TableS2_KeratinocyteGeneEx-gene; media-3.xlsx-TableS3_FibroblastGeneExprCyto-gene; media-3.xlsx-TableS3_FibroblastGeneExpr-gene
Genes (21): IL22RA1 CSF2RB IL6R TNFRSF1B OSMR IL10RB IL13RA2 TGFBR2 IL17RA CSF2RA IL31RA IFNGR1 IL4R IL17RC IL10RA IL2RG IFNGR2 TNFRSF1A IL13RA1 IL6ST TGFBR1

Column: media-4.xlsx-TableS4_Ps24Genes_RelativeToDa-gene
Genes (24): CCL3 RSAD2 IL19 RNASE1 GK CCL20 CHI3L2 IFI44L CYP3A5 GLUL KYNU CXCL8 MUC4 TNIP3 LMO2 CXCL2 PLOD2 CXCL1 IRAK3 CCL8 ATP1B1 NES SLC26A4 SRGN

Column: media-5.xlsx-TableS5_-_Surface_staining_info-Unnamed_0
Genes (10): SELPLG PTPRC CD4 CCR10 CXCR3 CCR7 CCR6 ITGAE CCR4 IL7R

Column: media-6.xlsx-Fig4E-Gene
Genes (209): NEDD9 DKK4 OAS1 CXCL8 USP18 SLC27A3 SLC7A7 CCDC134 GLUL SAT1 RSAD2 MEIS1 PDZK1 ITPR1 P3H2 CCL20 POLB IL23A RASSF4 CHAC1 VWA8 CLDN6 CD38 ZNF467 CA2 PTER STOML1 CCL2 NFATC1 IL19 KRT2 NREP MSC ANOS1 IFI44L CRABP2 PTPRH MARCO SIDT1 FUT8 TGM5 STEAP4 TNFAIP8 CDK18 COL13A1 PKD2 TPK1 REEP1 DUOX2 PRRX2 TMEM140 HAL RND1 TNIP3 KYNU SNX10 PMP22 MX1 BCL2L14 GRAMD1C CHST7 INSR RASL11B CBR3 TRIM22 P2RY1 TNFRSF9 WNT4 TSPAN15 BBC3 AQP9 SLC26A2 TRAFD1 SRGN HS3ST1 IFIT2 TBX4 KCTD12 PCDH7 RGS16 GLDC GK GCA OAS2 PTGS2 MUC4 SLC25A37 CXCL2 MMP7 PLXDC1 CDKN2A ISG15 MEFV SLC11A2 CHRNA6 JAK2 RALA THBD CYP27B1 SP100 SNPH LZTS1 RNASE1 NOS2 CSF2 BTN2A2 PPP1R12B MAP3K8 ACHE DHRS2 IL10RA ZEB1 MX2 SEC24A BATF3 SP110 MAF CADPS2 PTP4A3 IFITM1 FAM110B CA11 EDN2 CLEC2B VAMP5 SELPLG SLC26A4 SORBS1 LMO2 PDP1 PLSCR4 CREM CXCL1 SYNGR3 TGFB3 ANPEP IL1B IRF7 BCL2L11 IRAK3 ADAMTS7 NINJ1 TMEM158 TRIB2 SECTM1 PDGFRA PTGIR SSTR2 NNMT PLOD2 PARM1 PIK3R5 DES RNF39 ZNF267 CD200 GGT5 SLAMF8 INPP1 CES1 LGI2 CRYAB PMAIP1 LIMCH1 PTGER1 ITGB6 IL24 NES B4GALT5 AKAP12 RIPK2 GABARAPL1 LOX SLCO2A1 IL7R TNC CCL7 CHI3L2 HRH2 TXNRD1 CCL8 RALGPS2 MXRA5 TNNC2 ST6GAL1 STS DHX58 ABI3BP SOCS3 CCL3 RNF24 OLFM1 FAM107A RAPGEF3 CIDEA CEACAM5 IL36A DTX4 CLDN9 SLC5A5 SEMA6A CYB561D2 CYP1B1 NCF2 LTB CBLB CYP3A5 ATP1B1 BDKRB1

Column: media-6.xlsx-Fig5E-Gene
Genes (326): PPBP INSR NFATC1 GRAMD1C B4GALT5 BDKRB1 BCL2A1 CCL28 ZEB1 GFPT2 SEMA6A HAS2 CCL20 PDP1 DLL4 PKD2 IL7R CA2 FBXO32 IL20 CXCL8 ITPR1 LIMCH1 SLC25A37 CYB561D2 TMEM255B SHROOM1 RIPK3 PTAFR REEP1 GLDC EIF4E3 GABARAPL1 OTOP2 DUOX2 LOX SLC11A2 THBD RND1 TNFSF13B IRF7 CBR3 NES PTPRH SRGN P3H2 MARCO SLC41A2 SFMBT2 IFIT2 EXOC3L4 SLC27A3 PLOD2 CADPS2 ADAMTS4 GCOM1 MGAT4A C15orf62 TNF CCDC68 PARM1 MLKL PLSCR4 GLUL TLR6 SLCO2A1 IL24 HS6ST3 ANO1 LMO2 LTB USH1G CYP27B1 RGS16 BCL2L11 TRAF1 VAMP5 NNMT STS CRYAB OLFM1 CACHD1 ADCY4 P2RY1 IFI44L CDK18 GPC6 CLDN5 ARHGAP20 CYP2U1 KRT2 LZTS1 ASPRV1 PDZK1 RSAD2 PMAIP1 SEC24A TMEM106A ST6GAL1 LRRK2 MLLT6 CPNE5 ZNF467 TXNRD1 RDH10 IRAK3 RILP SCN9A ANPEP SLC7A2 KCTD14 ILDR1 CD83 PTP4A3 RIPK2 CYP1B1 CHAC1 FSD1L MSC SOCS3 FAM221A GGT5 SLAMF8 CBLB USP18 ACHE DHX58 SLC26A4 NEDD9 SNPH AQP9 IL36A NTRK1 ATF3 GCA TLCD2 ARHGAP42 CCL8 HS3ST1 SLC26A2 CES1 WNK4 STOML1 TRIB2 TMEM158 NINJ1 RAB33A ZNF385C INPP1 TRIM47 SUSD2 TNFAIP6 CCDC134 CD14 TMEM91 TGM5 WNT4 FAM78B OAS2 SP110 ISG15 SERPINA9 TGFB3 KIF12 ANOS1 SP100 RALA NCEH1 OTOP3 CRABP2 ZC3H12C GBP6 CCL4 CCL2 CYP3A5 MEIS1 PLXDC1 SLC26A9 TSPAN15 NEURL3 WNT9A MGAM RASL11B PDE4B CHI3L2 SHISA2 SNX10 DES CPAMD8 CXCL1 CMPK2 SALL4 TMEM229B DENND4A RASGRP1 IFNK VWA8 DTX4 GRID2IP MAP3K8 IL10RA GIMAP2 ADAMTS7 EVA1C RNASE1 MXRA5 CHST7 MCHR1 OAS1 PLEKHH2 LGI2 RNF24 BTN2A2 HAPLN3 STEAP4 PCDH7 CACNA2D1 HLA-DOB TRIM22 EDN2 ITGB6 RAPGEF3 APOBEC3F PIK3R5 KCTD12 SOX5 MAF GCH1 C17orf58 HAL RNF39 BATF3 IFITM1 EMILIN2 CD200 SELPLG CD38 MX1 SIDT1 DDX60L SAT1 BPGM RAPH1 NABP1 CEACAM5 TNC LAYN NANOS1 MEFV COL4A4 PTGIR BTC PDGFRA PPP1R12B RASSF4 SLC44A4 CDKN2A MMP7 MX2 JAK2 PTGS2 CLEC2B ABI3BP PTER AKAP12 BBC3 HRH2 POLB ZNF267 CXCL2 FUT8 CCDC3 ARRDC3 HMCN2 GK TRAFD1 ERICH5 TNFRSF9 CA11 ALPK2 NREP KYNU ABCA3 TNNC2 FAM107A HSH2D AZIN2 SSTR2 TMEM140 PRRX2 TLR1 TNFAIP8 SLC5A5 CA13 DRAM1 DHRS2 PMP22 CD70 CREM NSUN7 KCNN3 FAM110B TPK1 ZNF114 GPR37L1 VAV1 PGLYRP2 LIFR HSD11B1 SERPINB10 SORBS1 SECTM1 CIDEA DUOXA2 SCARF1 TNS1 TMPRSS2 IL15RA TENM2 RALGPS2 ATP1B1 COL13A1 IL1B SLC7A7 HMSD NCF2
